Paper: PMC11977717
Source: Rummagene, which extracts columns of genes from supplementary tables. Genes are given as human symbols even where the study used another organism, and not in the table's order.

Column: medi-104-e42045.nxml-Table_2-Mutated_gene
Genes (5): ALOX12B ALOXE3 CYP4F22 PNPLA1 TGM1
